Source: Rummagene, which extracts columns of genes from supplementary tables. Genes are given as human symbols even where the study used another organism, and not in the table's order.

Genes (81): FAT1, GPHRA, THNSL2, CUL4B, CEP78, RBM6, PAXIP1, GRIN2B, TMEM164, FBRSL1, HOMEZ, SRCAP, TENM4, THUMPD2, AMOTL2, PUM2, HOXD4, VAT1L, PRRC2C, ADAMTS9, LHFPL3, THRA, DCTN2, IQSEC3, NKX2-1, TRIM41, KRTAP5-11, TFAP2B, LCORL, SP4, LCOR, NOL6, VPS13D, HOXA2, MTCH2, DSCAML1, NFE2L1, KDM2A, OAZ2, ZCCHC2, MYO3A, AJUBA, KCNMA1, CADPS2, MMAA, HNRNPA1, NSD1, UNC45B, ZMIZ1, TP53, MGA, E2F5, ZNF624, ZNF462, HOXA7, VGLL3, TIPARP, SERF2, KRT5, CC2D2A, KRI1, GIGYF2, IGIP, NUFIP2, ANK2, NAP1L3, PARD3, UBAP2L, ZNF148, BPTF, NUMA1, SHROOM4, ZFHX3, ZNF518B, BSN, PRSS48, DPH6, MBNL1, MEF2C, DST, AGO2
Column: mmc3.xls-indels-gene_affected

Paper: PMC5090049
